Source: Rummagene, which extracts columns of genes from supplementary tables. Genes are given as human symbols even where the study used another organism, and not in the table's order.

Genes (19): ACADL, BNC2, CHRDL1, FERMT2, FMO3, FREM1, GASK1A, ITIH3, KLHL42, LRRC32, LY75, NCAM1, NEIL3, PRUNE2, PTGS2, TBX15, TRPV2, UBALD2, UNC13C
Column: ijmm-33-02-0277.pdf-1-Gender_M_F

Genes (41): ACTN2, AFDN, ARRB2, CCR1, CCR2, CCR4, CCR7, CSF2RA, CX3CR1, CXCL1, CXCL10, CXCL8, CXCR4, CYBB, F11R, F2R, GNA15, GRIA2, GRIN2A, ITGA4, ITGA9, ITGB2, JAK3, LYN, MAPK13, NCF4, PGF, PLCB1, PLCB2, PLCB4, PRKCA, PRKCB, PRKX, RYR2, SOCS3, SPI1, SSX2IP, STAT1, STAT4, VAV1, VCAM1
Column: ijmm-33-02-0277.pdf-4-Gene

Genes (41): BTK, CACNA1H, CACNA2D3, CACNB2, CCL5, CD4, CD8A, CSF1R, EGFR, FCGR3A, FLNC, FZD3, FZD4, HIF1A, IFNAR2, IFNGR1, IFNGR2, IGF1, ITGA7, ITGAL, ITK, KDR, LCK, LCP2, NECTIN2, NFATC2, PARD3, PDE3B, PDGFRB, PIK3CG, PIK3R1, PIK3R5, PIP5K1B, PTPN6, RASGRP1, RYR3, SORBS1, SYK, THY1, TNF, TYROBP
Column: ijmm-33-02-0277.pdf-5-Gene

Genes (46): AMPH, CCND2, CD226, CNTFR, COL1A1, COL6A6, DOCK2, FCER1G, FGF10, FGF20, FGF9, GHR, HCST, HGF, ICAM1, ICOS, IL10RB, IL11RA, IL12RB1, IL13RA1, IL21R, IL2RB, IL2RG, IL6R, IL7R, LAMA2, LAMB3, LIFR, MYLK, PAK3, PAK5, PDGFA, PGR, PLA2G2A, PLA2G5, PTPRC, RASSF5, RELN, SFRP1, SFRP2, SPP1, TGFB1, THBS1, THBS2, THBS4, WNT5A
Column: ijmm-33-02-0277.pdf-7-Gene

Genes (42): ADCY5, AGTR1, AREG, ARHGEF6, ARNT2, AVPR1A, BTC, CARD11, CD72, CDKN2B, CDKN2C, COL4A6, CTSL, DAPP1, DUSP10, DUSP2, FAS, FST, GNAZ, GRAP2, GRIA3, GZMA, ICAM3, IL2RA, KCNMA1, LHCGR, LILRB3, LIMK1, LIPE, MAP2K6, MMP14, PIM1, PLIN1, PPP1R1A, PRKG1, PTGS2, PTPRF, RPS6KA1, RPS6KA6, RUNX1, TNXB, WAS
Column: ijmm-33-02-0277.pdf-8-Gene

Genes (22): ACADL, ADIPOQ, ADRA1D, ANGPTL4, CD79A, CD80, CD86, CTSB, CTSS, CYSLTR2, DCN, EGR1, FABP4, GSN, HLA-E, IGFBP3, MS4A2, OLR1, OR51E2, OXTR, TACR1, TNFRSF1B
Column: ijmm-33-02-0277.pdf-9-Gene

Paper: PMC3896458
